Source: Rummagene, which extracts columns of genes from supplementary tables. Genes are given as human symbols even where the study used another organism, and not in the table's order.

Genes (9): C6 C3 C4A C7 ID1 C9 C2 C5 C12orf57
Column: v1.xml-Table_1-Unnamed_6

Genes (21): CTDSPL ESRRG SORCS2 OSR2 LFNG KRT12 RUNX1 WDSUB1 CAMK1D RAPGEF4 RCBTB2 IMMP2L NRGN CACNA1C IFT88 TENM4 WIPF1 NRP1 MYOM2 NID2 NCLN
Column: v1.xml-Table_4-Unnamed_1

Paper: PMC4224992
